Gene lists read by software from the paper's tables and supplementary files (Rummagene). Names were converted to human gene symbols, whatever the organism studied; row order is not kept.

Genes (8): F5, F7, F9, F8, F2, ATP5PF, F3, F10
Column: main.nxml-Table_3-N; main.nxml-Table_6-Unnamed_7; mmc1.docx-2-N

Paper: PMC11153223
